Paper: PMC9894220 (part 6 of 8)
Gene lists read by software from the paper's tables and supplementary files (Rummagene). Names were converted to human gene symbols, whatever the organism studied; row order is not kept.

Column: pnas.2208900119.sd01.xlsx-3-Unnamed_2
Caption: Dataset S01 (XLSX)  Click here for additional data file
Genes (2086): ACAD11, TUT7, SF3A1, SOHLH2, NMRK1, YEATS4, TRIM75, DBR1, SNX1, KLF3, CMBL, EFHC1, TANC2, UBL5, ATP6AP2, PTS, LOXL3, LAMTOR1, PFKM, SESN1, JAKMIP3, CTDSPL2, NIPAL3, KDM1A, ANKRD36, NARF, PRPF8, MT-CYB, NAXD, SUPT5H, MGMT, CIITA, PRKCD, MPRIP, PIGT, SEC23B, KLHL11, FAM50A, CIRBP, NUP93, BTBD9, ORMDL1, PLCD3, RTN4, DAPK3, BTBD3, FGF1, MSH6, COPG2, POMT1, HNRNPH1, HNRNPH3, ARHGAP35, CTR9, SMG9, ANKIB1, MANBA, MFSD12, CCNB1, VPS36, TTC17, FBXW2, MLF2, ACO1, COPS6, FUZ, SGK1, SECISBP2, HNRNPL, RPL7A, ARHGEF18, SNRNP40, CIAPIN1, ATP6V1B2, KIF7, KLHL9, CASTOR1, TERF2IP, BRF1, KIF11, RBMX, MTMR2, AP5B1, GTF2F2, ARFGEF2, PHF3, ACAP2, KRT7, HBP1, TAF1C, DUSP3, ENO3, IMP3, CDC50A, ID4, COL4A5, NID1, WDR75, AHNAK, APOL1, CENPB, ODC1, FBXL20, CHD8, SLC6A6, KDM4A, PEA15, LAMB1, NPM1, CLSTN1, RANGAP1, DLG1, RPS13, MYL6, KIF3A, FNDC3B, FANCI, PKN1, CBY1, SLC33A1, CHTOP, JKAMP, DNAJB12, PRPS1L1, WDR77, CDH13, TMED9, DNAJC3, NCSTN, CHERP, SEMA4C, GOLPH3, STXBP3, TBX3, KRT10, SEC13, DLG5, ARMC7, MINDY1, MT-ATP6, CAPN5, TUBB3, SDHAF2, CCT6A, TYK2, MKLN1, RAB13, AFAP1, RAB11A, HUS1, HSPG2, FBXO9, TMEM35B, CSPG4, TARS3, PIM2, SOX5, ATP13A3, USP11, APEH, PGK1, ELAC2, SPRTN, DYNC1H1, FHL2, TRIB1, USP14, CCN2, SF3B2, EIF3E, MAN2A2, FIBP, CREBBP, GPI, SEC11C, USP27X, LOXL4, KLHL8, MT-ND6, CTSD, EDRF1, DCTN2, YTHDF3, CDKN1C, TXN, TBC1D8, ZNF536, ARPC3, FUT5, COPZ1, GABARAPL1, JAK1, SF3A3, SGTB, MAN2B2, EXOC6B, XRN1, ABCD3, PSME4, RPN2, VRK2, TTC14, CAPZA2, ECPAS, ZNF385A, ZNF674, STX18, TENT4B, ATF7, KLHL13, IGF2BP1, MT-CO1, CFAP299, CHPF2, BBS1, RPS10, ATG2B, PPFIBP1, HLA-DRB1, RMND5A, DUSP14, SGTA, FTSJ1, QSOX1, LYAR, TMEM9B, PRCP, TMX2, BTF3, USP4, FNTB, GTF2IRD2B, BCAT1, WWTR1, IFRD1, SELENON, COX7A2L, SNRPA, PTDSS1, CAPN2, SOX6, FREM2, COX7C, ZNF441, COL19A1, MACROD2, GNB2, DDX49, TMCO4, XRCC5, GALNT2, ZNF277, STAG1, CAD, PA2G4, CDC73, TRIM11, PHF19, USP9Y, NUP107, HEXB, DUSP5, UIMC1, ABCB4, RPL8, NT5C3A, SGSM2, RAB7A, SUOX, FEM1B, PNPLA2, CSDE1, CD109, RAB1A, HCFC1, TRAPPC11, PRUNE2, CNP, S100A6, COPE, MYCBP, CYB561D2, HSD17B10, AKT2, FRMD6, ABCF1, USP7, CITED1, EXOC4, ZNF318, VPS11, NIP7, RBM4, RPA2, MBD4, SCAF1, HMGCR, YPEL5, KCTD1, PEX5, RNF123, PLEKHB2, MET, MPDZ, FBXO7, APRT, SOX10, NPAS4, MTHFD1, EPRS1, TRIM27, PHF23, RASSF8, EMSY, ARMC9, ORMDL3, CAVIN1, TMED7, QSER1, C3orf70, IFI30, EIF4A3, SLC26A2, CSNK2A1, GNB4, KCNMB2, MED18, HIPK1, USP10, WDR36, DDX56, BRD4, DROSHA, EXOSC7, RPL5, CHD2, CSNK2A2, H1-10, CAMSAP2, SNX5, PANK2, RPS6KC1, CCT2, PHF20L1, ARB2A, AIRIM, STAM, MIB2, KLHL20, CCNDBP1, STON1, PRKAR1B, KANK2, AHCTF1, FUS, BZW2, BRICD5, MOCOS, PCNX3, GIMAP7, VIRMA, CRNKL1, TRIB2, DHX9, WDR27, LRRC42, NDUFA11, GTF3C2, PPP2CB, DPY19L1, STRAP, UTRN, NES, YME1L1, FAM32A, COX6A1, FRMD4A, COMMD7, PROSER2, ASH2L, EIF2S2, PRDX5, NFIL3, SPTAN1, RPL3, LDAH, HDAC4, WDR48, POLM, MYH10, KAT6B, CHMP7, CUL7, PSAT1, SH3BGRL3, WDR33, TIMM44, MRPL37, ROBO1, MOCS3, MELTF, NISCH, PTCH1, CDK9, PHF10, CLASP1, NAA50, PMPCB, SIL1, HSPA8, RRM2, C3orf38, LGALS3, CHUK, ABL2, MAGEA3, CERS2, ARHGEF2, CIC, IRS2, PRPF19, PPHLN1, MAGEA12, APPL2, CUL4A, CCZ1B, PSMB3, CD59, RLIM, ATR, LPCAT3, RRBP1, LCMT2, HERPUD1, PTPRD, CSRP1, PLEKHA8, WDR26, RALY, ADD3, RRAGB, ERRFI1, YWHAZ, DMXL2, DIP2B, INPP5F, EXOC1, GRIK2, ACSL3, POLR2C, PTPN14, ATP6V1C1, HNRNPCL1, PLEKHM2, PCM1, PSMD3, GTF2I, UBA52, IFI16, WDR46, IGF2BP3, RNF145, MRPL35, TPT1, SUPT16H, ZBED5, SH3KBP1, RDX, LAMA5, EHD4, LEMD3, APC, ALDH1A3, NUP88, ARID2, LRRC8C, SUZ12, ORAI3, ZNF622, ZNF516, CNN3, MT-ND2, MEX3B, GADD45B, POLDIP3, DENND1B, TCAF1, SEMA4B, MANEAL, SRPRA, TRAF1, PIK3CA, GEM, SEC61A1, GIGYF1, AARS1, SPCS2, STARD13, ROCK2, ZMYND11, VPS50, C6orf89, CAPNS1, NCOA2, MED24, ANKRD52, RAI14, ZMIZ2, PIK3R1, KCTD3, KLHL7, CCT7, MTX1, PPA1, TMEM161A, MAP4K4, EIF2AK3, METAP1, NCBP3, RNF213, ADAT1, SNTB1, EDC4, RPS2, NUP160, ERP29, TMOD3, WDR11, ID3, BAZ2A, SCAF8, METAP2, NELFCD, OGA, PSMD2, TGM4, TAF1L, VRK1, CWC22, ALDH16A1, EIF4A1, ATP1B3, KAT8, ZNF451, ITGAV, BRMS1, MRPL2, RBM8A, BNIP3L, NMRAL1, SRPRB, VDAC2, GNAI3, APPL1, CCPG1, PCBP4, SET, VCAN, NOL10, PDE1C, SPATA2L, GFPT1, NUCLEOLIN, YY1, PAPSS1, TECR, ERFL, WDR54, POLR2A, AURKB, ECHDC1, RALGAPB, IARS1, BCAR3, HNRNPU, TFIP11, ARL6IP5, HSPA5, NFATC2, NOC2L, PACSIN3, TECPR1, DHX8, PLOD3, SART1, STAT6, PALM2AKAP2, HNRNPUL2, HNRNPD, DNM2, RNF216, DDR1, CDK4, AAMDC, ADD1, RACK1, RPTOR, PAQR4, TRAPPC4, THOC6, SESN2, TBCA, CAPRIN1, ANP32E, SRXN1, BZW1, IFIT5, ICE1, NFE2L2, HES1, DCTD, NEGR1, MED23, TBCK, COPS5, DICER1, PJA2, SUPT6H, POLA1, SLC10A3, SEC23IP, CDC42EP3, RRN3, KIAA0319L, IFT46, PSPC1, CSTF3, SMARCA4, CHD3, RAD21, PSMB4, BTG1, TRMT1L, MAGED2, OS9, PRPF40A, OSBPL9, HPS1, ANKHD1, CDC14A, RNPEP, NUDT5, PDCD6IP, MINDY4, DCAF13, SNX27, HGH1, NFAT5, LARP4, CLCF1, KDM5A, SVIL, EIF4E, APPBP2, ITGA6, FBXO33, CDH19, OGT, ITPR3, SPTBN1, RPAIN, SMC4, NOLC1, PARP1, CARM1, SGCB, BCCIP, RPL4, ATN1, STAT5B, PPP6R3, LRRC41, RPL13A, SLC25A17, CLTC, ARCN1, GNAS, DOK4, BLZF1, SH3BGRL, SENP3, SAR1A, SEC61B, COPG1, TUBB2A, WDR3, RAD23B, DIP2C, RTKN, HSP90B1, PDIA3, MYD88, ARPC1B, EXOC2, JUN, CCDC174, APP, HLA-DPB1, DCPS, FAAP20, VMP1, TSNAX, RNF20, HNRNPF, MOV10, ELF2, ZMYM4, PEDS1, SIPA1L2, FBXL3, MOXD1, MTOR, ARL6, SERPINB6, TAF8, THBS3, SRRT, ORMDL2, PTBP3, SAMD1, LEMD2, NAE1, TLK2, ROCK1, UCHL5, POU3F1, PTBP1, GSS, EEF1A1, VPS45, ZNF267, NOC4L, BCKDHA, ARL2BP, CTNNBIP1, RCC2, LTAP1, NQO1, ALG1, OBSL1, TAGLN2, QKI, SCO1, SAMD8, PLRG1, CARNS1, HNRNPA0, GCLC, GGPS1, PRKD3, PSMD4, ATP5IF1, ANO6, EVI5, PRMT1, TCN1, SMIM20, NUFIP2, ATM, UBR2, NT5C2, TXLNG, CFAP119, MCM3AP, FOXM1, TOM1L2, GGNBP2, EDC3, PDS5A, FBXO28, EEF2, JRKL, ZC3H3, LBR, DCTN5, RIT1, HSPH1, ADPGK, EBNA1BP2, KIFAP3, DDHD1, KIF2A, CELF1, TEX10, CRLS1, INTS13, NADSYN1, RBM12, PTOV1, STAT1, ZKSCAN1, NDUFC2, NUDC, CALR, CPD, EIF3H, TIPRL, ATXN7L3B, GIGYF2, RBBP7, UBA3, DCUN1D1, PRKAG1, NHP2, PSMA5, CHMP2A, EXOSC2, TNPO1, PSMD13, RFC1, ATG10, POGLUT3, PLAA, XTBD1, TBPL1, KBTBD6, FDFT1, GPAT3, BIRC6, VPS51, SRSF9, MAGEA1, GIT2, PLEC, CCAR1, HMCES, HSPB1, TXLNA, KIF13A, DHX15, ITM2C, ATRN, ANKH, FHOD1, MATR3, GSN, FZR1, FAM3C, EEF1E1, SIK2, ENO2, ABCB1, OAS3, ZNF518A, PLTP, NRBP1, PNMA8A, SF3B1, SON, MAD2L1, AKAP12, NARS1, CKAP5, FMNL2, ZNF653, PCBP2, UBR4, STIP1, COMMD8, PSME3, DDRGK1, LAS1L, PRRC2C, TIA1, TRIP11, KMT2C, USP9X, TPR, GMPR2, GOPC, MRPS17, CPNE1, SLU7, MAGEA11, ELAVL1, RANBP6, RPL18A, DENND6A, EPHA2, PPP4R3A, DDX20, DCAF7, MLX, ARF5, METTL26, CRLF3, CSE1L, MYH14, AAAS, STK17A, RAMAC, ABI2, ZC2HC1A, P3H4, GSTT1, ZNF106, ARFGAP3, IWS1, OSBPL2, NAA20, TAOK1, IFNAR1, CDK6, FRYL, SCP2, FLII, LPGAT1, UFC1, TFAP2B, NUDCD3, BAALC, ELP5, TRIM28, IER5L, RBPJ, SLC25A11, ACBD3, ABHD8, AAR2, TRIM44, RPL11, PAFAH1B1, RPGR, LINS1, TJP1, PRKAR1A, RMC1, ZPR1, SND1, GBE1, FNDC3A, VAC14, ADGRG1, MAU2, KRTCAP2, TIAL1, RASAL2, PSMD11, ESD, USP19, DFFA, NCOR1, TMED10, STXBP4, RECQL, PABPC3, SLC39A14, STAG2, PSMD7, RPL19, DEXI, CPSF3, ZNF671, MAF, RBM14, VPS33A, SKIC3, GNL2, SNRPB, AP3B1, UBA1, PCBD1, ZER1, MIGA1, ZNF717, EXT2, ZNF592, GOLGA4, ATP5MK, TUBB, CPSF1, DDX3X, RARS1, KLHL26, SARNP, PIP5K1A, CELA2B, SPATA17, STRN3, STT3A, USP16, MFN1, ATXN2L, HUWE1, SH3PXD2A, PSMA8, PDE4D, SMOX, PFDN1, XIAP, ACLY, TPP1, EPS15L1, NDUFS4, TUBA1C, PLK2, VPS52, H2BC18, MON2, YTHDF2, RRP12, GYS1, PSMB5, MAGEA6, HDAC1, RPL7L1, DHX30, RUNX1, SMYD3, BRAP, TAF2, RNMT, UNC45A, SRP68, MLH3, ANKRD12, TNS3, UBL7, TASOR, NRF1, PSMB7, STXBP1, RPS17, MEF2C, KARS1, ANP32B, SNRPG, AP2M1, PTPRG, MEGF8, AHCY, KDM5C, EFTUD2, TMEM69, NUP133, PROS1, COASY, GRHPR, FOXO1, TUBA3C, NCAPD2, NOL8, PSENEN, PIAS4, TCF12, USP22, GAPDH, SSR1, FBXL5, ELOF1, GFPT2, PPP4C, PLIN2, TMEM223, PPME1, YIPF5, PSMC4, IFT43, SEPTIN10, EDF1, RCN2, RFX3, TASOR2, KLHL21, AKT3, MOB1B, TENM3, CDC37L1, NFKB2, PSME3IP1, TBC1D5, TOP2A, NCOR2, RUVBL2, RPS5, RPS16, ATP6V0C, G3BP1, GLMP, ITGA4, HSPA4L, IFIT3, ATP1A1, PPCDC, GPS1, WDR35, TMEM214, VMA12, SLC1A5, NOB1, CANX, NCKAP1L, USO1, ATP6V0D1, CLASP2, PAICS, SPART, WDR18, DEDD, SRP19, DDX51, EIF4G2, TIMM50, TRIM23, KIF5B, CEP350, GPC1, CRTAP, ATXN2, TRAPPC3, RLF, PPP2R3C, VCPIP1, UBAP2L, UBE2C, MLF1, SRGAP2C, CHD1, DNAJB2, THRAP3, SYNE2, PSMC3, DNAJB4, FASN, NRAS, MYO1B, MAGEA2, PMM2, DYNLRB1, UBA6, GLYR1, UTP4, SPTB, PREP, GTF2E1, TOX4, SEPTIN7, ASCC2, SPHK2, TAP1, CCS, NUP210, COX8A, RICTOR, IST1, CXCL14, PHLDA3, FEN1, FKBP3, PARN, NKIRAS1, SYNRG, NPRL2, SUPT7L, ASB6, C5orf15, TMEM132A, PPP1R15B, USP47, PRNP, PDCD6, EEF1G, FXR1, HELZ, RPL26, PRPF6, ALB, FAM171B, CEP170, MIF, VCP, NCOA3, TBL1X, LSM8, ZNHIT2, CNOT1, HSPE1, DNMT1, ENDOD1, ELL, SDC3, YDJC, MRPL17, UPF1, NAGLU, DDX46, SEC31A, PIGG, EXOSC3, STRA6, CSTF2, ATF6B, KLHL24, YJU2, AP2S1, CCDC25, ABHD13, HSP90AB1, TSC2, SLC35E1, MMP15, NRDC, XPO1, UBE2Z, GPX1, ALG8, ZMYM2, CFI, TCF4, CADM4, P2RX7, DCTN3, MTA3, CUX1, RBM15, HLA-A, AASDH, CYP4V2, TXNDC16, SLC23A1, ABHD2, DHX38, PKM, PPP2R1B, IQGAP1, COG8, ARHGAP12, SLFN5, SFPQ, ZNF268, IRAK2, NAA10, ZGPAT, APMAP, GLOD4, ANXA1, IFT172, TGFBI, CAST, MAPK6, PICALM, GRWD1, PARVA, SLC35E4, NCOA1, RBM5, CMAS, MAVS, VIM, CDK7, KRT2, TM2D1, WDR19, DNAJB1, PHLDA1, PLXNB3, DUS2, RPLP0, ANXA11, XRCC1, BCL6, TPX2, ZYG11A, CHD1L, STT3B, ELP1, SIPA1L1, VEZF1, DNAJC11, MAX, PCNA, RTRAF, SAMM50, NUDT22, CSNK1A1, TMED4, PCDH15, ANAPC7, GLT8D2, ANTXR1, KIF26B, RCBTB1, CT45A5, UTP15, PIGQ, RMND5B, HNRNPDL, SEPTIN2, COX5A, TOP2B, MSI2, SSX2IP, BOLA2, STK38L, GEMIN7, KRT18, DCT, SP100, ZNF608, VPS13B, SYDE1, FKBP9, SREK1, SLC35F1, URB1, GAK, SRP14, TMCO1, NOL6, AXIN1, IL13RA2, KATNIP, KAT2B, NKIRAS2, LAMB2, MFAP3, ITFG1, DDB1, RPL31, IPO8, CUL1, HSPA2, ERBIN, FMN1, ANAPC4, COPS7A, MAPK8IP1, U2AF2, PXN, PSMC1, S100A10, TM4SF19, EIF3L, DHX58, RAB10, CLIC4, CNOT8, MACF1, AP2A1, TPGS2, ITIH4, LDHA, LIG3, FYN, PYGB, XPO5, VAT1, DHX35, MORF4L2, ERI3, HINT1, KLHDC4, ITGA3, SMARCB1, SYNM, FLNB, ZNF777, ODF2, MTHFD2, VPS13D, ACOX1, UBR5, LRCH3, TMEM129, BMF, TM9SF1, NOL11, MRPL19, IL6ST, OTUD7B, HELZ2, USP34, THADA, TKT, SCAF11, ITGB1, ECE1, KLHL15, HLA-E, PI4KB, ZFC3H1, UGT8, PATL1, CCT3, CHMP4B, HNRNPA2B1, DST, ESF1, TBL3, ACADVL, STAU1, SESN3, ATP6V1A, ESRRA, TUSC3, RPS8, SSR2, PSMD5, SPCS1, VPS26A, MAGEA4, RBPMS, MYH9, COPB2, PSMB2, ALDOA, EMILIN1, CEP250, ERGIC1, PDS5B, MAT2B, PJA1, ENTREP3, MED14, NIPBL, SLC30A7, FBXO21, NAA38, RPLP1, COL1A1, USP33, THUMPD3, GPN1, AHCYL1, NUB1, FUBP3, TXNDC9, NAP1L1, SETDB1, PPAN, FAT3, WDR24, ETV3L, EIF6, PSMC6, PRDM10, QRICH1, BBS10, CIZ1, TNIK, PPP1CA, NKRF, RBM7, POLR1C, UTP20, PAIP1, PSMA3, RBL1, DDX17, CSTF2T, MDN1, KDM5B, KDM4B, RALA, ZKSCAN5, PLEKHG1, DDX21, SULF2, ABHD17B, MMP8, ILF2, SMARCA1, EID1, GTSF1, P3H1, C14orf119, CDC42BPA, ZFYVE27, ZSWIM6, CRIPT, PSMD14, SLC4A1AP, TIMP2, KIAA1217, CBX3, SRP54, NDUFA13, STAT3, MAGEA10, PPP1R11, SLC35H1, ABCB10, NFE2L1, VPS13C, SDHC, TRAF7, CNTNAP1, TAF11, MADD, SPOUT1, RBM45, TBC1D32, USP32, RBM12B, DPY19L4, ERLEC1, RPL10A, RFTN2, AKAP9, FLNA, SOCS6, COG4, DYNC2I2, RARG, ATP6V1G1, CTNND1, THOC2, SF3B4, RPL15, ZNF823, SPEN, GNS, MEF2D, TRAM1, PSMB10, ALKBH5, NRIP1, SRCAP, IFT122, BFAR, TRIM2, GTF3C1, CHPT1, PCBP1, AAMP, ZYG11B, KLHL5, SKIC8, DENND4C, BAG5, ID1, TIGD2, PIGS, BCAP31, SEPTIN1, SYNCRIP, CDK12, PYROXD1, LEO1, RPSA, KCTD10, GCN1, PRPF4, HSPA14, FBL, RBM26, NOMO2, YJU2B, HSPA1A, TXNIP, SPPL2B, ATP6V0B, ZBTB37, HLA-DRB5, MAGI2, DCAF10, HSF2, MFSD11, BTBD1, ANAPC1, SAE1, RETSAT, GAPVD1, NCBP1, EIF3M, COPA, KIAA1549L, PPIL2, SAMD4B, ASL, HNRNPA1L2, CACYBP, AMPD2, METTL13, AP2B1, ENO1, CPNE8, ZNF627, PRPF40B, ITGA7, VPS16, CNOT9, ZMIZ1, SCAP, OGFR, KLF9, VPS13A, GNB5, MORN2, FBXO22, MCMBP, LRRK2, TSLIG3A, RAD51C, PCDH7, PDCL, RGS12, UEVLD, NGDN, ACTN1, ARF6, DAXX, SSB, TXNL1, DHRS3, HDLBP, ORC5, TMEM183A, SCD, APOA4, SUGT1, DNAJC10, UBXN1, TCP11L2, RSL1D1, MTMR9, SNRNP200, DDOST, NUP155, EIF3CL, FRG1, RFC5, DNM1L, NSUN2, UNC93B1, PEPD, ILF3, COL12A1, PSMA4, GPNMB, ZNF548, MAGEC2, SBNO2, AQR, TAF7, PTPN11, HNRNPK, ELP2, VPS41, AGRN, COX15, PTAR1, TMED3, CEACAM20, C16orf89, DHX40, TP53, ERCC4, EIF4G1, PRR14L, EIF2B2, USP38, CKB, ACTG2, PRDM15, MALT1, EDEM1, ADAM10, TXNDC12, ELOB, TXNRD1, BAG6, KPNA5, LARP1, MARCKS, CFAP410, CUL2, PARP14, ASPH, ETS1, CTTN, NPC2, ZC3H18, TMED2, DCTN1, ELOA, DNASE1L1, ZC3H8, BCLAF1, YIPF3, CPT1A, EMC1, TRIM25, SEC14L1, ANK3, CLTA, GPN2, OARD1, NR4A1, CADM1, PTPN1, ILRUN, MLEC, REEP4, PDCD4, G2E3, NCAPG, PPP4R2, RGPD1, ZBTB17, CCNI, UQCR10, CTSC, HLA-DPA1, TRIT1, FSCN1, DNAJC7, KRT1, PLK1, ZNF136, ATE1, ARHGAP1, BLTP2, HEATR5B, RPS7, CD2BP2, RNF114, LSM7, CAND1, PRPF31, SIPA1, CTNNAL1, EHD2, FUBP1, MAD2L2, STN1, RBM34, HLTF, DAZAP1, NR2F2, SYT11, BST1, PUF60, ANXA2, PCYT1A, HM13, IFT27, OPA1, EIF3I, SPTY2D1, UCN2, FTSJ3, MGAM2, EXOSC10, UBA2, PFDN5, VPS35L, SKA2, ATP6AP1, CHAF1B, GTF2B, RPA1, ADI1, PRMT7, RHOT2, SMU1, RPS11, NENF, ACTN4, DIS3, CITED4, GEMIN5, TRIM21, GAS7, RPL35, PBXIP1, MRE11, PI4KA, MRPL12, LANCL2, PLOD2, DTX3L, ELP4, DCAF1, PRKDC, UTP6, SYMPK, HLA-DQB2, SOAT1, C12orf57, PEX6, MMP2, TALDO1, CIAO2B, PAQR7, PPP4R3C, PXMP2, EPHX1, TRRAP, ANAPC13, MBOAT7, EIF3F, TRIO, DDX5, EIF2S3, DLC1, USP24, SRPK3, PYGL, ATP6V1F, FAIM, EDEM3, RBM28, HK1, TAF15, DNTTIP1, ETF1, AASDHPPT, WDCP, CD74, ARK2N, GCH1, CHD4, BAZ1B, SLC25A32, DYNC2H1, RPL13, TIPARP, SMARCD2, SREBF1, ZNF550, SKIC2, TRIP4, DCTPP1, WASHC4, WDR6, MRFAP1, H2AC20, SLC30A5, PARP4, TMEM147, PCDHGA6, RPS6, LNPEP, MT-CO2, ACAN, SEC16A, NONO, ILK, ELAPOR2, SSRP1, ARHGAP23, SLC12A5, SMC3, CTNNA1, ANKRD62, COX4I1, HIPK2, PREB, TLN1, PLP1, RPRD2, ABCF2, SECISBP2L, LMNB1, PDIA4, DDX47, TARDBP, KIF2C, CNDP2, SPAST, SARAF, MYH7B, HNRNPR, CLINT1, ERCC6L2, SNX17, PITPNM2, NFYC, NOP58, FERMT2, HNRNPAB, HERC2, EPB41L2, ADNP, SLC23A2, YWHAQ, SMARCA5, PABPC1, SPSB3, LAMC1, STMN1, HSD17B4, TIMMDC1, NUP37, BTD, FKBP10, NDUFB4, CDKAL1, INTS11, RHOBTB3, ATAT1, RFTN1, MYOF, METTL2B, POLR3E, SHC1, EXO1, TOMM22, LIG4, UGGT2, IFITM2, IGF2R, ARF3, SNW1, HNRNPUL1, MTR, PDCD5, ATP1A2, HECTD4, TSG101, NEFL, FAM120A, SYTL2, ISOC2, TRIM24, CFL1, ABCA1, TRPC4AP, SRP72, DHFR2, LYPLA2, RRM1, EIF4G3, MED17, ZBTB38, DVL2, DNAJC9, ADSS2, PRTG, SOS1, SASH1, ECI1, NOP56, METTL25B, IGBP1, RIF1, SIGIRR, NOS3, CEBPB, DPYD, TSC22D3, BTAF1, ZHX3, MBTPS2, CTSK, TBC1D15, RBBP5, PHB2, MCM3, PCBP3, RTF2, BLOC1S1, EIF3D, ITGB3, ABCA7, GANAB, NAGPA, PSMD1, AP5Z1, TPI1, NDUFA1, NUP50, SPECC1L, WIPF2, RPN1, AKAP11, GNAI2, ING4, SMG1, KRAS, PPARG, BSG, MICU1, ATP2B4, LRPAP1, SSR4, SF3B3, TSEN15, STAG3, RBFOX2, TOMM5, EEF1A2, ALG10, DOCK4, IPO5, VDAC1, SERPINA6, EHD3, DHX57, TMEM67, MRPL52, SPG11, MDP1, LONP2, DDX18, KCNK18, HIF1A, IGF2BP2, MRTFB, RBM4B, UTP3, ZNF827, IMPDH2, ERGIC3, TNC, GMEB1, CLPTM1, ZMYND8, FOSL2, S100A13, BRAF, HMGCS1, AZIN1, RPL12, ATRX, RPL7, RBM22, SHMT1, LRP1, ADAR, PFKP, HECTD1, EXOSC4, SACS, STAMBP, ZFYVE16, RPS6KA1, CTNNB1, HERC4, LMNA, ZNF713, MVB12A, ANKRD17, DNTTIP2, RPS21, SIN3B, CHD9, NPL, AMOTL1, TSPAN4, TCF25, MCM4, JAM3, POLR2B, INF2, RBM27, CTSF, HEXA, KIFBP, TRIM65, MAP1B, KBTBD4, H2BC21, FAM234A, PPP3CB, EXOSC6, WBP2, DNAJB14, TTC13, TSC22D1, ARHGAP5, FARSA, MED12, SNTB2, ACTR2, TRMT6, CLIC1, ACR, MSANTD4, YY1AP1, NDC1, MED8, DPAGT1, MPHOSPH10, MED13L, URB2, PTPRZ1, EIF3A, RCOR1, ZNF573, BORCS8, DTWD1, EEF2K, DDX6, GBA1

Column: pnas.2208900119.sd01.xlsx-6-Unnamed_2
Caption: Dataset S01 (XLSX)  Click here for additional data file
Genes (1859): PSMB4, RILPL1, NOMO1, HDLBP, ARID1A, NT5C2, LRRC8D, EEF2, G3BP1, TARDBP, PRKG1, FUBP3, TLK2, CLIC4, EIF6, ZFAND5, HERC4, RPS14, TOLLIP, GPC1, AQP3, RHEB, MTIF2, MLIP, DDX51, MGRN1, PPP6R1, MYBPHL, RHBDF1, PLSCR1, ING4, ELL, INSIG1, MT-ND6, TNKS, VIRMA, C5orf24, SACS, VLDLR, POLE, GOLGA2, DDX5, ADD3, CEP55, RNF40, TOB2, BRWD1, RPLP0, RRM1, FBXW5, HNRNPM, HAUS4, RTKN, F8A1, CCT7, TMED3, ACOT7, KRT8, MED16, TRHDE, NXF2, ACSL3, CDKAL1, C6orf89, PEX26, SYT17, NOL7, SCRN1, MCFD2, SNRK, RSBN1L, ACBD3, MKI67, MTMR9, STAG1, SENP5, BUB1B, FEM1A, PPM1H, TRIM28, ZFP36L2, PRORP, THADA, RPL37A, TADA1, ORMDL2, CD63, RPL35A, CAMK1, GALC, KLHL15, HLA-B, FLNA, HMGCR, NMI, XIRP2, COQ10A, HNF4G, FAM204A, UBA1, MPI, ZMYND8, ACTR8, SNTB2, HAGHL, YPEL5, MBTPS2, NDUFV2, PLEKHJ1, ITGAV, WDR20, PPM1G, POLR1B, NOC2L, FADS1, KLHL27, CD9, TCP1, PICK1, DST, SLC39A9, NPC1, MARK1, PUM1, TBL1X, KIFAP3, SATB1, SHKBP1, SGCA, HERC5, CTH, ADAM10, PRUNE2, GNPDA2, SNRNP25, TPX2, FBXO22, ACTL6A, NDUFC2, FKBP11, KNL1, TANC2, TLN2, DMXL1, FBXO11, MED13L, URGCP, TIMM9, PALS1, KBTBD2, SGK1, KLHDC2, SPTBN1, TEFM, RHOBTB3, FBXO34, PSMB7, DNTTIP2, TIAM1, GAD1, NIPBL, SSX1, TRAF7, PIK3R1, NIT1, GOPC, MRPS22, LSS, RRN3, PSMD12, CERS5, ZNF621, MAP3K15, RASSF8, PPP1CB, GIPC1, TFG, DNM1L, GARRE1, COQ3, EIF2B5, EYA3, HSPG2, HIKESHI, ITGA6, PLPPR3, EXOC3, AHR, HSPA9, TIMCC, PLAG1, FDPS, HDAC3, PHF10, HNRNPA2B1, LAMB1, AAGAB, PIAS3, CCNI, MRTFB, MAP1B, VPS13D, FBXO31, NUDCD2, OAS2, SPATC1L, SENP3, ALB, HIPK1, SENP2, JADE1, CSNK1E, LYN, TRRAP, TUBGCP2, ELF2, PPP1CA, PSG4, HSPA4, CCND1, ERH, GRK6, SOAT1, CENPB, NUMBL, DCBLD2, IPO7, MYL1, EBNA1BP2, NUP93, KLHL31, ATXN2L, CENPE, BDP1, ELOC, ANXA2, MYORG, DDOST, FRS2, SUN2, CPNE8, DRAP1, ANXA7, CYB5D1, CLTC, ZNF703, HLA-C, CPSF2, RTRAF, RPN1, TUBE1, CDK5RAP1, SLC12A5, SLF1, ANKHD1, TACC3, RAB1A, MFN2, MPDZ, ZC3H7B, ANKRD1, ZMYM3, SDCCAG8, RPL17, AMBRA1, MYL11, SNAPC1, ELAVL1, PBRM1, PAN3, MFGE8, RRP36, ACLY, CLPTM1, IARS1, TRIP11, TRAPPC4, ZFP62, WDR81, MOSMO, CHRNA1, PSMA3, TPR, MID1, ZW10, KRTCAP2, H4C1, MPLKIP, USP22, TPT1, UBQLN2, PSMB1, MSANTD4, WDR1, NDC1, PARP4, TUBA1B, DNAJC15, DNAJC8, PRPF8, NEK2, RIMKLB, TOMM70, DSN1, MAP3K4, MBIP, PPARA, STARD13, BRMS1L, APOBEC3D, PIK3R2, CFL2, LPIN1, LATS2, POLR2A, DNAH2, PDCL3, ASAP2, STAC3, ANXA5, TIGD1, GTF2F1, ENO2, TRIM65, IFT56, INCENP, APOOL, TENT4A, ARF4, PKMYT1, PI4KA, YAP1, PPP2R2A, E2F3, SRRM1, IFI44, XDH, PSMC5, VPS51, TTC13, SEMA4C, RAD21, HDAC1, EIF2S1, BAZ1A, OSGIN1, PARP1, DLC1, EAF1, GEN1, ZNF264, NEB, AKIP1, COPA, STIM2, CAMLG, LSM14B, IKBKG, CBY3, NGRN, NDUFS7, GTPBP6, MCM4, COPB1, DCUN1D5, OTUB1, RANBP6, SUPT16H, EIF4E2, DONSON, EXOSC10, KHDRBS1, SLC29A1, RPL30, GTF2A1, DNAAF2, SCO1, TRIM54, TXNDC11, RBM14, TFE3, NOL9, CNOT2, VCY, RAN, SYNCRIP, ALAS1, ILRUN, POLD1, MTF2, DHFR, MLH1, HIF1AN, MAT2B, ZIC2, RAPGEF2, BRCA1, APC, REST, HMGN4, GLTP, CAMTA1, RRP12, DNAJC13, NME6, MYL6, SRPK3, EDC3, ARL8A, PSAT1, DDX20, RPS2, CDK1, HELZ2, EPG5, MSMO1, LRSAM1, RPUSD1, CGAS, CHD6, OGFOD1, CSDE1, CXXC1, ROCK2, POLR2E, ATP6V1H, KLHL24, KIF13B, ARHGEF2, SCD, CDIN1, ZFP36L1, WDR12, MAP7D1, RUNX2, SON, TRIM72, EPS15, STT3A, IFIT5, MTG1, VPS26A, GNL2, CHD1, GPAA1, CYTH3, FUS, PSMD14, PICALM, NOL8, PTPN23, HMGCS1, NMD3, AAMP, TGOLN2, SWI5, FAF2, VCL, STAM, RUVBL2, CCDC82, SEC24A, CPSF3, SSR4, YTHDF2, DHX57, IGF2BP2, ARHGAP1, MLYCD, ERAP2, HMOX1, ANKRD54, DYNC2H1, NME7, UBR2, PLXNA1, ALPK2, UBE2J2, C10orf88, SMCHD1, UQCRC2, DUSP19, PRKAR1A, GNB4, HJURP, NOC3L, HCFC1, MAPK1IP1L, EIF5B, PPM1D, VIM, CUEDC2, SMAD3, RTKN2, ARAP3, VRK1, DAZAP2, KLHDC10, LRPPRC, ALYREF, SARAF, AKAP11, MGAT1, PIGO, SKI, GLRB, NEMF, ATP2B1, PGS1, FLOT1, P2RY13, FERRY3, HAGH, PNKD, MMS22L, HDAC2, HDAC9, COPS5, HIF1A, SPTY2D1, GMFB, PSMD1, AHDC1, NFIB, RUNX3, EXOC7, C6orf62, EIF4A2, CCT4, NPFFR2, ALKBH3, SMARCD3, ACSL1, POMP, HERC3, DCTN6, ETF1, ADCK2, RUNX1, DNAH3, IL32, BUB1, NFATC3, CPQ, DAGLB, TNNC1, SCAF4, CTHRC1, ZXDC, SLC25A32, IK, LAMC1, OPN1MW2, SP110, CHMP7, DENND5A, CEP95, SND1, POFUT4, FGF10, SMG9, C20orf96, IBTK, EIF3M, NT5C3A, SYNE1, NUP107, TAPBP, MYMK, HPRT1, STAU1, EP300, ITPRID2, FAM3C, LMO4, IDE, IQGAP1, ETNK1, FOXO4, PHAF1, RPL5, MCM3AP, CITED2, NFE2L3, ACAA2, UBE3A, OPA1, CHD1L, WNT5A, PCBP2, KCNQ4, PLCL2, CD2AP, TCF12, EMC1, PRPF19, DDR2, U2AF2, ASNS, TPCN1, RNF216, DCAF7, G3BP2, PRELID3B, DYNLRB1, ECE1, MT-CO2, CCZ1B, DNAJB6, ACACA, SNAPIN, CLASP2, DCAF1, ACOX3, MEGF8, IFI6, MAGEF1, LRPAP1, TRIM21, XYLB, MYEF2, SEC16A, NUP205, TFIP11, MMS19, THYN1, MED13, EIF3L, PUSL1, ATP2A2, C2, HAT1, COG1, MAP4, GANAB, BAZ2A, NACA, SLC25A1, ERCC3, YIPF3, DOCK7, RPSA, NOP14, LIMA1, KAT5, TRMT6, RPL8, NCOA7, TGIF1, PELO, WASHC2A, RPS25, SMARCC1, TRAPPC2L, SHISA2, TMEM25, WDR72, GRAMD2B, TOPORS, FKBP4, ATP11C, MAP3K7, RTL8C, ACTN4, COX15, RAB21, MAGI3, NEK6, EHD3, SRBD1, ANKRD50, PIGN, PSEN2, ARF3, GARNL3, PPL, EML2, MEF2A, TMEM107, NELFCD, NBAS, APOBEC3B, KDM1A, MDC1, POLR2B, ZMPSTE24, SMAD4, TMED7, TEAD4, SCYL2, CYTH2, VCP, ADCY9, CD44, NFRKB, MTSS2, ARMC6, PRIM1, SLC1A5, DNAH5, WDR77, CEP97, XIRP1, CSNK2A2, CDK13, EIF4G1, KRT18, WARS2, WDR6, PSMD13, CEP85, UEVLD, PFDN5, LRRC42, UQCC5, WDR26, KIN, SUPT7L, STAU2, FAR1, TRIM63, SART1, MYO10, MR1, RFT1, SNRNP200, FKBP3, ZNF507, SUN1, NCLN, ABHD17C, SMIM8, AMOTL2, INSRR, DDX60, H2AX, INPP5B, ZBTB40, NOP56, MMUT, FAM120A, PIGB, NUP35, UBE2T, TMBIM6, ASB5, C19orf44, UHRF1, ZBTB11, SFMBT1, ARMCX1, SARDH, RBM10, SSB, PWP2, ACY1, PLEKHA5, ECT2, TSG101, NRCAM, ADAR, PTTG1, DHX9, TMEM138, SMC4, SEC63, LRRC59, ITGA5, TOP2A, COG2, CDC25C, CARNMT1, HMCES, TAF7, KIF18A, YES1, PAQR3, MVP, STAG2, HTT, CDC50A, PAX6, NIPA2, ERCC6, KRT10, RAB3GAP1, ZNFX1, ZNF579, CAD, OAS3, SYNPO2, AZIN1, DDX41, TAF1C, EDEM2, ACAD10, HSPA4L, ATG7, DHX58, SMYD1, DYNLT1, TJP1, RPS11, GPS1, IGF2BP1, KDM3A, XPO7, AHCTF1, ARPC2, MIA3, EIF5A, CEP135, OBSL1, CIB1, NAP1L1, WDR3, RAB11B, MAVS, CDC42BPA, DRG1, ETS1, TUFM, TRPC4AP, SPARC, PFDN2, EZR, THAP12, MYLIP, U2SURP, OCIAD1, PYGB, NOP53, TTC19, CAPRIN1, MCM3, KIF2C, RPN2, PTOV1, RNF123, TENT4B, CELF1, PURA, SIL1, APTX, MIEF1, INPP4B, GPS2, HNRNPLL, LARP4, TRIM32, AKAP9, SAMHD1, HEATR5B, SPAG17, USP4, TANGO6, SIRT2, PLRG1, RPS9, SPG11, AHCYL1, ZNF324, MTFP1, SORT1, PKD1, PDCD11, METTL13, EEF1E1, APOO, FEN1, PPP2R1B, EIF2B4, CDC14A, PA2G4, PMM1, FXR1, MT-ND5, GALM, ATP10D, HNRNPK, OS9, PSG1, CENPF, ITM2B, PER3, UBOX5, CCT6A, TUT1, KIF3A, DPF2, NECTIN3, DYNC1LI1, CHADL, RIGI, FAM120B, CTNNB1, SUPT6H, KIAA1217, CLSPN, RAD50, ETV5, TXN, TAF13, SUMO2, NUP188, UTP14A, CLIP3, CKAP5, TMCC3, EHD2, PSMG2, GCN1, GNA14, AFAP1, LONP2, CNP, RPLP2, HSP90AB1, SNRPA1, NR3C1, EXOC1, CHEK1, PGBD2, BZW1, FNBP4, ORC3, GAPDH, SHTN1, CAV3, ELL2, CNN3, TIMM23B, TFRC, AAK1, MAPK6, SUPT4H1, GRID2, AKAP13, CWF19L1, SNRNP70, PSMD6, UBR4, ABHD16A, PATZ1, BBS2, TENT5A, HACL1, UGP2, LCLAT1, PRKDC, JUND, WDR19, NDUFB6, NUP54, ZYG11B, RPL13, TRIP13, WDR47, CASC3, SCFD1, HEPH, KDM3B, LARP1, CTNNBL1, TMED2, AHNAK, TBL3, MBP, CYP27A1, ADRM1, C1D, DDX11, RPL3, DDX3X, OGA, PRCC, MIOS, ELP1, STAT2, RTN4, MORF4L1, CD99L2, COG6, RAVER2, SNRPA, BMS1, SIAH2, COX11, HNRNPDL, SYMPK, EIF3K, TEX10, HNRNPA0, ING3, CIP2A, TCP11L2, FBXW11, JMJD1C, CHD3, KRT85, H1-10, RAE1, CAB39, NCAPD3, TAPT1, GMNN, PRDX6, TNPO3, TMEM64, CDC25A, AARS1, LAMB2, GABPB2, GART, SS18L2, DOCK1, BEX3, IRS2, SKP2, PCM1, VPS35, NUMB, QKI, MAPKAPK2, NUSAP1, METTL18, GPAT4, RBM3, SDAD1, ATF7IP, LBR, PIK3CD, ACTN1, NSMCE2, S100A1, CEP128, CEP15, NRBP1, RO60, CORO7, PSMC1, MAD2L1BP, IFIT1, DDX42, UTP20, PWWP3B, ZCCHC7, APEH, DCUN1D3, ATR, ATP6V1D, TRAPPC3, NEMP1, RINT1, CCNB1, MRTO4, CEMIP2, SRSF1, SH3GL1, NCDN, SQSTM1, PEBP1, ODAD2, HAUS2, UBL5, TENT5C, XPO6, XPO1, NAGK, VPS36, PUM3, HECTD4, DYNC1H1, SEC23IP, ZBTB38, FYTTD1, MATR3, CACNA1I, ATAD1, DLG5, RPP40, RNF113A, LRCH3, BAIAP2, HSD3B7, PLCD4, JMJD6, PYURF, TYW1, TNFRSF21, PTPRF, USP9X, ID2, TMEM131, CIZ1, PLAAT3, SETD6, CHORDC1, WDR83OS, SMU1, AP1M1, COA7, RBM5, OTUD1, AMOTL1, GSK3B, HTR3E, ELP2, TFDP2, SYNE3, RIN1, ARFGEF2, STEAP1, EXOG, STAT1, KLF5, QRICH1, FNDC3B, BLM, CFAP20, ALAD, RNMT, EIF2B3, GBP2, TBK1, CASP8AP2, ZNF354A, RPL15, RHOB, PRAME, MAGEE1, ZNF638, UMPS, SHCBP1, RPL18A, KANK3, PPP1R37, CABLES1, ADD1, GMPS, PRKAG3, SLC4A2, ANAPC7, MAD1L1, USP47, FBRSL1, IRF9, SAR1A, ATP13A1, MICOS10, PSMD8, DCTN1, RPS21, CSNK2B, EML4, TASOR2, BUD23, CCT2, JAK1, RPL7, TEX2, PLEC, CDKN2A, KDM5B, PRKCD, RPS3, TAF1L, MED19, AXL, NQO1, POLR2L, IMP3, MAP7D3, PPME1, GEMIN5, NAV2, EIF4H, CHD5, ATP5PB, EXOC2, G2E3, SF3B2, YWHAB, ZNF148, AGO2, MAGI1, ZCCHC14, ABCA7, WDR11, DEGS1, MAGEC1, METTL3, PARP14, PDLIM3, TOP1, SLC26A2, ARL2, SDSL, YJU2B, PAPPA, ELOB, VPS39, ACOX1, HEBP1, RPL9, PPP2R3B, USP36, TINF2, GBF1, PARP12, DBT, CGGBP1, FANCC, TPI1, SNTB1, RBMS2, MFAP3, TDRD1, CALR, VPS13A, NASP, NMT1, STK17A, ARFGAP3, ZWILCH, PSMB2, THEMIS2, NRP1, CSE1L, PDCD6IP, MAK16, DCAF8, HSPA6, PSMD7, ADAT2, DIP2B, FAT1, MTHFD1, CFAP97, AJUBA, RNF145, BSG, CCNA2, PLIN3, ACTB, CDC73, XAB2, GFPT1, TOPBP1, CWC27, VPS45, COL11A1, SNRPD3, NOL11, UBE3C, SREBF2, MACF1, NUDT14, LAPTM5, SCAMP1, CUL4B, ARL1, NDUFS1, ORC4, SPTLC2, LMNB1, MRPS2, SIAH1, ZNF543, MYH13, TRPM6, TUBB, RC3H1, ING1, BCAT2, SF3B1, CTTN, SRP54, CAVIN3, DYNLL1, PPP2R5B, YDJC, UBA52, GPN1, RAB34, RTN4RL2, SECTM1, KLHL4, LAMTOR5, SPA17, PMPCA, NUP160, NUMA1, MYH9, EEF1A2, RECQL4, STMN1, KLHL22, USP19, AGO4, EDRF1, CD99, CPSF1, RPA2, DLG1, CRYZ, KATNIP, GOLGB1, HCN1, HNRNPA1L2, MDN1, RC3H2, EEF1A1, PRKAG1, RRAGB, ARHGEF17, OSBPL6, PHPT1, SS18, TDP2, RAD18, CYBRD1, SBF2, ATP6AP2, MAP4K4, AIFM1, ITGAD, NCAPG2, PFN3, NCAPD2, HBD, HIVEP2, NUP210, CNOT1, SMARCA5, PMEPA1, CPNE1, SLC25A3, PRPF6, XRCC6, SLC38A2, ZSCAN32, OASL, TAF4, IGF2BP3, CKS2, PCBP1, DERL1, HK1, ATP6V0D1, ZSWIM8, BRAP, CAPNS1, KIAA1586, ITGA7, ADCY3, INTS5, FASN, CDC45, NCAPH, FNTB, RANBP2, YEATS4, MED6, MYOF, CHID1, DCAF5, NIP7, SKIC2, POLR2H, POU2F1, MLXIP, APPBP2, PFDN6, RCOR1, XPNPEP3, RNF115, SRP14, RBM8A, CLIP4, SETSIP, NUDCD1, CDC42SE2, CC2D1A, DDX24, MRPL51, RPS6KA3, GFM1, PLAA, BTBD3, SP100, PAAF1, SSR3, FASTKD3, INTS8, IDI1, STX18, LAPTM4B, CARM1, FCRLA, MAGEC2, RPS16, TSN, MKRN1, PTCH1, PTGES2, MOGS, NOP58, AGTRAP, NAV3, DDX1, ITGB1BP2, ITGA1, TMED9, ALS2, WDR43, ZNF143, HERC2, TNIK, SASH1, HSP90AA1, TLE4, GPN3, TRUB1, PDXDC1, VAT1, SNTA1, IKBKE, EFTUD2, NDUFS3, SNX14, NDUFAF2, RPL7A, PDZD11, CAPZB, RARS1, WDR46, TSNAX, WDFY3, PSMD2, ZFY, RPL10A, PRKD1, ZNF322, CIAO1, RYR1, DEK, NAA20, FBXL4, LYPLAL1, RNLS, WSB1, RB1, MSH6, RABAC1, MVB12A, RTL6, DAP3, PSMB5, NAP1L3, MTREX, WEE1, SOX9, TMCO1, IMMT, ABCD1, NGLY1, RHPN1, TRIO, CMTR1, PLXNB2, DDX31, MYLK, GUF1, PIGK, SBNO2, POLR3C, ARHGAP24, IFIH1, NR1D2, ANAPC5, DHX15, CRYBG1, SPECC1L, TRIM56, SLC1A4, HNRNPF, NLRC5, UNC45B, TGM2, SF3A3, PCNA, ASAP1, NFYA, GABPB1, TNKS2, DPP9, STK17B, CCAR2, INTS1, STARD7, GTF3C4, COPZ1, YJU2, ZNF302, DDX60L, CTSC, TATDN3, ZBED4, RBM48, APPL2, ARL17A, MAGED2, DIAPH1, BAG6, TPM2, IGBP1, SLC30A3, MELTF, AFG3L2, ECPAS, BYSL, HIRIP3, COPB2, IFI16, CDK9, PCNP, RPS7, ACTA2, NAPA, USP11, DNAJC18, TUSC3, MYH3, GTF3C3, ZNF697, DCP1A, HSPA1A, DAD1, NEDD9, SYNE2, GTF2E2, BHLHE40, NDC80, RNF25, CHERP, HPS5, RAD23B, IFI27, CCT3, HAPSTR1, TRERF1, SLC25A38, TMEM126B, KAT14, AMPD3, PCMT1, CAVIN1, DICER1, CNOT6, PTBP1, FADS3, FMNL3, NTMT1, ETV1, EIF3CL, SMARCA4, PLCB4, LIMS1, PKM, CCT8, IGF2R, SLC7A5, GRWD1, HSPA8, GPAM, SHQ1, OAZ2, NMRAL1, CMSS1, ORC2, FANCL, FTO, RASSF4, PTGR1, SETD7, NUDC, MRPL34, LGMN, NBEAL1, DNASE1L1, VPS8, SPEN, TTC8, ACTR2, ARFIP2, PBX3, METAP1, GIGYF2, MKNK1, CTNNA1, CHPF2, ATP6AP1, BPTF, MICAL2, IL13RA2, AGPS, COASY, RFX7, EIF2B1, CNDP2, MACC1, NTRK1, IFT25, MSH2, TMED4, YBX1, TNPO1, HNRNPCL2, BTBD1, RPL34, TRMT1L, COL12A1, RTF2, TCAF1, ERCC5, TERF2, ZBTB7B, HNRNPA3, XRCC2, SCAND3, DYNC1I2, UTP11, HSPA13, PHF14, VRK2, EIF3I, ASTN2, FDFT1, AKR7A2, CSTF3, IFT52, WDR35, ITSN2, MGA, MAGEA1, STK3, SLC43A3, URB1, GTF3C1, VDR, EIF2AK2, KPNA2, THBS1, ITPR3, PJA1, DTX3L, PALLD, FBXO30, PUS7L, CANX, INTU, CDC5L, OSBPL9, QSOX1, SMARCD1, AURKC, FANCD2, XYLT2, DBN1, CIAO2B, CMIP, RYR2, DIS3L, EIF2AK1, CCL28, EIF3J, LMNA, ZPR1, UMAD1, PIM2, SPHK2, CELA3B, FEM1B, SLU7, DCT, WLS, PLD3, LRP5, AGO1, ZFX, ODC1, PIGQ, NAA25, MED26, PIGT, ITSN1, NONO, SRGAP2C, S100A10, SDE2, PTCD3, ZNF669, SF3B3, TIPARP, KIFC3, RPP30, TRIM8, SETX, DAAM2, FKBP8, DNAJB1, DDX52, PFDN1, PPM1A, ZNF416, RBBP6, ZC3H14, PEX5, SIN3B, AFF1, SLC39A7, KIF20A, ETHE1, PRMT8, POLH, HNRNPL, SMAD2, RNF213, DGKI, DMBT1, CDC25B, CEP170B, SMTN, NPRL3, ZNF428, CDCA7L, CDC27, PYGL, FKBP9, MAP3K2, RNPS1, SHMT2, C3orf38, MYO1B, PDE12, UXS1, MRLN, ZNF276, RABGEF1, LSM5, ANGEL1, WDR36, VPS33A, CHML, KANK2, RAC3, PUF60, PINX1, COX7A2L, NDUFAF1, ANAPC1, KAT7, CLPB, TSPYL1, EWSR1, RACK1, CYFIP1, OGT, ZMYM1, TTN, RABGGTB, MGST1, RLIM, PPP1R12A, RIF1, PLAU, ZMIZ2, EIF3A, WTAP, EYA1, PPP1R10, SUB1, TRO, SNX17, ZNF800, COX7C, ABCF3, EPC2, MYSM1, P3H1, CTR9, RNF10, ACTR1A, IPO8, CASP9, COMMD2, AREL1, COX7A2, SLC33A1, TAX1BP1, GOLGA4, CD151, YWHAE, RAVER1, SERBP1, NUP43, RPS23, TK1, TOMM5, INTS11, STARD8, APPL1, POP7, RPS15, FEM1C, NOL6, B3GALNT2, ACAA1, MAGEA12, ROCK1, SEC22C, FLNC, CUL7, APEX2, HSP90B1, WDR48, USP14, ANKRD52, XRCC5, FAF1, PCDHGC3, ZEB2, PLK1, EMC10, SIX4, NAT9, FIGNL1, FEZ1, QPCT, TOMM40, TTC32, RPL19, PM20D2, PTP4A1, TCF25, EML3, TEAD1, TUBA1C, ATOSA, RBBP4, UBXN7, RFC3, ASRGL1, ZNF503, MON1B, EEF1D, EPC1, SPTAN1
